Paper: PMC8990856
Gene lists read by software from the paper's tables and supplementary files (Rummagene). Names were converted to human gene symbols, whatever the organism studied; row order is not kept.

Column: Data_Sheet_2.xls-Table_S1-Unnamed_2
Caption: points (PIs), hydrophilia, and instability. Detailed information on the DlMYB genes is listed in **Supplementary Table 1**  Click here for additional data file
Genes (16): PSMD1, RPS13, RPS15, RPS16, RPS17, RPS18, RPS19, RPS20, RPS21, RPS23, RPS24, RPS25, RPS26, RPS27, RPS28, RPS5
